Paper: PMC8415965
Gene lists read by software from the paper's tables and supplementary files (Rummagene). Names were converted to human gene symbols, whatever the organism studied; row order is not kept.

Column: DataSheet_1.xls-TableS4_Stem_cell_DiffExp_genes-Gene_symbol
Caption: 88 samples of normal ovaries from GTEx were downloaded from the UCSC Xena portal (**Table S1**)  Click here for additional data file
Genes (1170): FGF14, CLMB, NOVA1, MYCT1, FRZB, ZC3H15, TRIO, TRAT1, CRYGS, PPP1R16B, LGALS4, KITLG, ESRRB, NAV2, NRXN1, EXO5, FPR3, SOX5, FAM161A, YPEL4, KLHL18, TPM3, RAB28, SYCP2L, SBSN, HDAC9, FAS, IL2RA, SUGT1, KRT222, PEBP4, JUN, ABCB9, MRPL50, ABCC3, PEG10, IGSF8, RANBP3, RAPGEF1, CALCR, KLF9, PPP1R1C, BAIAP2L1, BIRC3, CFAP69, OGFR, GIMAP7, CD52, LOXL2, DEFB129, ABCF2, DENND5B, MAEL, KCNT1, FLT1, EPS15L1, NCBP1, CCDC90B, CA4, CYP3A5, IRAK2, DIMT1, ATPAF1, RALGAPA2, SLC25A42, BCL2L11, IL1R2, PDE1A, LOC100507221, C1orf56, PCDHGC3, PDK3, TOP6BL, PI3, PHF8, ZNF827, RRAGB, KXD1, PLEKHB1, GATM, FGFBP1, PNLIPRP3, UCN2, PPP1R12B, PPARGC1B, GAD2, ZNF787, ZFP1, SMIM1, SHISAL2A, MTTP, COL8A2, PDGFD, MICALL2, GBA3, CLN8, TSPAN12, TRMT2A, TFEC, CBLB, FN1, ARHGEF10, SLC26A7, MAP3K8, TBX19, FBXO30, SEC62, CD44, COX8C, ENPP3, PTK6, CSHL1, VAMP1, MMP11, SLC25A45, LMOD1, TASOR2, EFCAB11, MMP24, ZNF710, RGS6, BICRAL, USP28, TIMD4, TMEM106C, NRP2, IZUMO4, VSNL1, RAB3GAP2, AP4S1, SPPL3, CEP112, API5, KIAA1217, LUC7L, BIK, FBXL8, DOCK5, GLE1, PARP11, RHCG, VSIR, OPN5, AFF4, STEAP4, BTBD9, ACAT1, KCNS2, CNKSR3, NCOR2, DBT, FCRL5, LFNG, MPRIP, SOX8, ENTPD6, CCNG2, ZMIZ1, SVEP1, SFXN5, UBQLNL, NLRP10, CALML6, PPP4R3B, IRAG2, GNRHR, EIF4E3, EPN1, TUB, VPS13A, DPT, SNTG2, DENND1B, ZNF10, CBFA2T2, ZNF224, PRLR, KANK3, GABRB1, C11orf96, OLAH, KCTD6, MAGEE1, SAXO2, BHLHE40, NPC1, POTEM, DLG4, PDLIM5, RNF148, WFDC11, ABCA1, CD96, PAX3, OR5H1, PRR14, PSG3, NEDD9, PDE1C, GPATCH2, NETO1, FGF5, ADM5, ZHX2, AK9, TRIM23, SEMA4G, TBX2, NEFM, ATP6V1B1, DYRK3, ALDH8A1, EPB41L1, REXO2, TBX1, FBXL12, SSH2, OR5J2, ZBTB32, FCHO1, DTWD1, TMEM225, TCF3, SNAPC3, ADPRHL1, XRCC6, IL6R, FCRL2, JRK, UMOD, SATB1, NUDT18, NLRP11, VPREB3, LZTS1, OAZ3, VPS8, CFAP298, NFKBIA, C4orf33, MAFF, MAFB, ARSB, ANKRD33B, CEP70, SLC5A3, UBR4, LDLRAD4, MYO3A, SACK1C, TRIM36, MTHFD1L, NPAS1, HEPH, ITGB4, CCDC28B, RNF32, DLG5, LRFN5, GOLGA2, THRSP, TMLHE, HHLA2, ETV5, ZBTB7A, BIN2, MED12L, COX11, JARID2, TMEM108, NFIL3, SERPINA10, PLPPR3, ARID5A, CES5A, LRRC37A3, FRMD8, L3MBTL3, ITGB1BP2, NFS1, HMGCLL1, SLCO1A2, SERPINA7, MANEAL, FGFR2, LRTM1, DCUN1D5, RASGEF1A, SIGLEC7, SLCO5A1, AR, RIPK3, SVOP, BCL2L14, SCT, PLA2G4C, HMGA2, EPB41L5, CAMK2B, EXD3, SMUG1, PCSK7, SLC23A2, GOLGA7B, TECTA, AHI1, TMC5, NRG2, KCNH6, PLG, TTC5, BRF1, CENPF, EIF4E2, EBF2, SULT1E1, IL6ST, CLDN17, LRRC37A2, MOGAT2, ZNF326, SLC19A1, RAB39B, OCIAD1, CNTN4, TRAF1, ACO1, RORB, NUMA1, GTSE1, PLCH1, CATSPERE, UCHL5, SCGB2A1, PRDM10, C21orf58, RHEB, CHST5, SPSB1, CAMK4, TUBAL3, MECOM, NUP88, PPP2R2A, OGT, DMRT2, DPEP2, C3orf52, CENPI, KLF5, CLCA4, ZCCHC18, PDS5B, B3GAT2, SLC45A1, CAPN13, PAX8, SBF1, SCRT1, PIK3C2A, OPCML, DOK6, FIBIN, SSBP4, BUB1, IP6K3, FAM110C, MSR1, ABCB8, AZI2, NOL4L, NADSYN1, MORN1, DSCAM, RORC, LRR1, GRAMD4, RGL3, ZSCAN23, AKR1E2, SLC2A4RG, SAP30L, SNCG, TRPC1, ST8SIA5, TCF4, PIK3C3, HSD17B2, TMEM217, GFI1B, CSRNP3, COL8A1, LMO2, ANKDD1A, ABCC11, SLC9A9, FOXP1, SGPP2, TAMALIN, EME2, SMIM10L1, MAPRE2, TBC1D12, NTS, GPATCH4, ACSL4, EFNB2, SLC18A1, PTPN11, TMEM71, ACTN2, ITGB1, COL9A3, PTGER3, SF1, NTM, GTF3C2, ANGPT1, ARC, B4GALNT4, BMP6, FAABTP, ARL10, CRAMP1, SERPINA1, POU4F1, CSF2, DCAF6, SLC39A14, TJP2, KIF26B, ZNF785, TPPP, EDA, WWC1, CCR1, NDST4, ANKRD34A, MAP6D1, SLCO1B3, AQP4, SLC33A1, MUC5AC, DNAJC13, LTBR, KLHDC7B, PAX6, LRRC39, EPG5, ORM1, GPRIN3, FAM110B, MCTP2, IL2RG, TRAK1, MTMR10, CCBE1, BTBD8, FRMPD4, GRK2, FAT3, PDE4B, ITIH1, ZGRF1, IGF2BP3, ZNF235, ENPP1, RBMXL2, ZNF736, PDE5A, ZPLD1, DISC1, TCAP, AQP3, ABL2, ATP2C2, TGDS, MFSD2A, PML, OR7A10, TRPC4, LRRC74A, TIMM17A, CXCL2, SPNS2, C11orf87, STX11, ZFYVE16, PPFIA2, ENTPD2, NFKBIZ, PLCXD2, GTPBP1, AMPD3, SASH1, ARHGAP27, GIT2, SOCS3, SLC7A11, CCDC102B, GALNT10, LHFPL3, GM2A, GZMK, CALR3, CDH8, NCLN, DIXDC1, TMEM72, FAM20B, CCDC149, NFX1, TCF12, PRX, TENT5B, PMP2, MRPS27, MAP3K14, ANKRD30A, AKAP7, SOX4, MYLIP, SFRP2, SHH, TMEM50B, TRMT1, SAMD13, USP51, CELA3A, FRMD4B, SNTG1, PCDH9, E2F2, LSM11, LMOD3, SIRPD, KCND3, CNKSR2, INSRR, BEST2, ARFGEF3, TMEM106A, TFAP2C, ANGPT4, WDR6, WNT9A, ZNF540, TIAL1, PRDM13, AAK1, PATJ, SH2D2A, FBXL16, MCF2L, PLEK, HIVEP2, CYLC1, RASEF, IKZF3, HLF, TIRAP, FBXL19, SOCS7, NF2, BLTP3B, ITPR1, ZNF536, PLEKHH2, VEPH1, POU2F1, CRISP1, AIF1, CTSZ, CXCL14, TCAIM, PROP1, DGKG, APLF, GJA10, PBX1, MYO15A, DENND4A, ISG20L2, ESR1, TFAP2B, MYO5B, EHD4, ADAMTSL5, FOXP3, WFDC8, HOXD11, RNF150, KHDRBS3, KALRN, FIGLA, ZNF646, ING1, GOLGA6L6, RNF144B, DNAH9, GPX2, KMT2A, ANAPC11, TRAF4, AJAP1, MGST1, ITGA2B, VIRMA, ZFY, TRADD, CALHM5, CREBZF, CFAP100, CCSER1, CASD1, ATP6V0D2, H2AC14, SKI, CCL17, ATP2B2, FAM227B, SIM1, ABTB1, MVK, PLPP3, NUDC, TMEM182, MSMB, ZNF653, SECTM1, ZCCHC8, FZD10, GFRA2, CDRT15, CYP4V2, TWIST2, PRKD3, CNTNAP4, PPP1R9B, CALHM4, RNF187, HEATR1, TMED6, ZNF287, CACTIN, SIT1, RSPO3, EHBP1L1, CARD14, PID1, PAWR, ST8SIA4, RALGAPA1, ZNF451, WWOX, FEV, NOD2, TP53TG5, GRM3, GATA4, AFG1L, PI4K2A, AKAP4, TMEM209, TRIM55, CX3CL1, CLRN3, DMAC2L, TMEM179, ACTR2, SLC6A4, HSPA12B, SLC66A2, XIRP1, SOCS1, REEP2, UCMA, TGOLN2, TNFSF15, IL10, TNFAIP8, FAM117A, SAE1, GPR161, NDE1, SSUH2, UBE2O, YPEL2, CCKAR, MED28, THAP9, WNK4, PEX11G, CETP, MAP3K2, RBFOX3, HRG, REEP6, NHLRC2, AVIL, TOP3A, ZNF808, RAB40B, NKX3-1, ACRBP, UGT3A1, DAZL, PPP1R10, RRBP1, SLC25A37, ITGA4, BRD10, CSNK1A1, NFKB1, CCDC171, MPZL3, TGFB2, SRC, FZD5, GAB3, CRACDL, AP1AR, DNAJC21, ZNF146, CCNY, SPATA19, ADORA3, CXCL11, PWWP2B, CDC42EP3, PIP5K1A, TAFA1, SLC48A1, SLC5A9, IQSEC3, CCNJ, STMN3, FAM47A, USP53, DEFA5, SH2D1A, MC1R, GHDC, MS4A6A, PAK6, PRM3, PAX7, PCDHB13, AP1S3, FAM9B, SSX1, C1GALT1C1, GPR18, CLRN1, CD300LB, CSMD1, CCDC121, ANKRD30B, NKAPL, CFTR, DENND1C, RAB40C, C1S, JAM2, AMOTL1, MARK2, PMS1, ERLEC1, JAG1, ARHGEF28, COL14A1, CHRNA4, AADAT, RGS1, PDE4A, FUT6, CLDN18, MSX1, DEFB114, RNASEL, GZMA, QTRT2, CADPS, SGMS2, SWSAP1, SMARCB1, EIF3M, BPIFB6, RDH5, CYRIA, MYO16, ART1, SLC7A1, SCNN1G, CRNN, NFYC, PPTC7, SATB2, LNPEP, SHOX2, DUSP15, GNLY, ATG10, SLC4A7, CRYZL1, SLC8A1, CAMK2G, ISG20, NLGN4X, C16orf89, KLF4, KLF3, TRAF3IP3, GPHN, TPGS2, B3GALT4, MYOM3, DYNC2I1, TPSAB1, TMEM67, KRT6B, TRIM8, DHRS7, DPYSL4, PFDN4, FIGN, LAPTM5, RHBDL3, RNF207, ANAPC13, PTPN22, ZNF771, KCTD16, IL13, METTL15, CALN1, STK17B, DNAJC9, NAA15, TFAP2A, ATP6V1C1, NR2E3, MOB3B, CLXN, GNG8, EPB42, CBARP, LY86, DOCK10, SCEL, ABCA2, MRPS31, SH3GL3, LRRN2, HBEGF, RUNX2, ATP11A, MBTPS2, CYTIP, PAAF1, ADAMTS10, DRC11, ABCA8, NRF1, MTNR1A, SLC43A3, TNPO2, LPA, APTX, JAML, HRH1, FKBP8, TMEM135, PAK5, UBIAD1, NFATC2, LYZ, SC5D, CASP10, ZNF770, EFCAB14, ERN2, KCNK3, SIRT5, SCAF4, PDZRN3, PTGR3, TFIP11, ASPH, PCDHB3, MTURN, GSTA4, MCTP1, ZNF331, RNASE6, BPIFB4, GBX2, GRAP2, TCERG1L, ZC3H7B, NAPRT, CXCL3, P2RX7, ZMYND8, NKAIN4, TK2, RPE, ZFP2, DRD2, C6orf141, KCNQ5, BOC, NKX3-2, TOR3A, CFAP410, KDM3A, LRRC28, MAST4, CDKN2AIP, ASXL3, PRKCE, ZNF91, PIK3CG, SOCS2, EGR3, EHD3, GINS2, EPX, RAB9B, GPR87, ADGRV1, TEX12, JPH1, HECW2, NCKAP1L, NCR1, CORO1A, FCRL4, TMEM117, NAV1, EBF4, DOP1B, ZNF670, ZNF654, PLN, PPARA, QKI, DES, SOBP, BCO2, TNFSF8, NR4A3, SDK2, SYT13, ADAMTS16, WDR27, C15orf62, MRTFA, GLTPD2, TRPS1, LMCD1, RAPH1, CYSLTR1, ZNF551, SCN3B, AGFG2, PDLIM7, IL3, ELP6, PTPRB, NPVF, EGR4, PI16, SPRR2B, MEF2D, CHRNG, CLASP2, FOS, ADAT2, TMEM174, ADRB3, ATP2B3, WASL, KRTAP9-3, MTAP, ARIH1, PSPH, MPO, NEK6, MYO1H, IL17A, FKBP4, MAPK1IP1L, NFE2L2, CD28, EPHA3, INIP, HPDL, EIF4G2, CBS, C7, NMBR, ZNF668, S1PR3, LRRC17, GPR82, POLB, PTPRC, LIMD2, TAOK1, PARD6B, IGF2BP1, TVP23A, KHSRP, COL2A1, ATP6V0A4, BTG2, RET, NPR3, TNFAIP3, CNTN1, FSCN2, OCM2, DCX, KRT4, PARVB, PANX1, DKKL1, MDN1, CHDH, IL12RB1, CD83, KCNAB3, GOLM2, SPC25, CACUL1, RANBP17, FGG, SORBS2, CFL1, CKAP4, LST1, FOSL1, SPAG17, ZNF839, NOTCH3, THSD4, TRABD2A, SEZ6L, CFAP58, TUBB2B, DPF3, ANKH, ABRA, TXNDC16, LIPH, NFATC1, TNXB, HIPK2, PRODH2, NHERF2, CDX4, KDM6A, PALMD, TFAP4, ARID5B, SLC3A1, TESMIN, NKAIN2, ERGIC2, PDXDC1, FAM171B, ZNF280B, SLC30A10, S1PR5, GDNF, ARL5B, TMEM37, HDAC8, SCGB1D2, ZC3H12C, SYT2, PTGER4, SESN3, ASCL2, ACSM3, RPLP2, ITGAM, SLC10A7, WNT6, ZNF821, NFKBIE, CLDND1, LSP1, CYBA, LMF1, C20orf202, ZNF3, WNT16, MCF2L2, SETD1A, SPIN3, COL4A3, CSF3, IPO11, SAFB2, CLTC, GEMIN6, SLAMF7, CAV3, DLC1, TSPAN16, OTUD7B, GPR37L1, DHX30, TMEM119, WFDC9, GEM, CNOT9, PEX10, PMAIP1, GOSR2, BFSP2, GABRG2, FAM187B, ARHGAP11A, KLHL10, CXCL1, TMEM201, JHY, VSX1, CCDC66, SPIRE2, NAA11, GCNA, H2AJ, ELAVL2, PCNX1, SENP2, FBXO3, DNAJC15, TMIE, BTNL9, FUT9, FOXN3, IFT25, CCL23, SCGB3A2, DNAH1, BEND6, BRD4, UNC80, FEM1B, POU2F2, IL33R, CELF4, TTLL13, TAAR8, DSG1, REL, UNC13C, CA5B, SRSF4, SLC37A2, MAGEB4, MDM2, IL36G, VSIG4, DHFR2, BECN1

Column: DataSheet_1.xls-TableS5_common_DiffExp_genes-94_common_elements_in_RNASeq_and_GSE33874; DataSheet_1.xls-TableS6_94_Diff_KM_analysis-gene_symbol
Caption: 88 samples of normal ovaries from GTEx were downloaded from the UCSC Xena portal (**Table S1**)  Click here for additional data file
Genes (80): CSMD1, CCBE1, FAM9B, KLF9, HLF, CCL23, SSX1, PPFIA2, UCMA, BTG2, KLF4, EPB42, SULT1E1, ZCCHC18, AKAP4, GATM, ASXL3, ADRB3, TRPC4, NEFM, SPRR2B, IZUMO4, KCNS2, PI16, PDGFD, HOXD11, ACSM3, TRABD2A, PLN, LGALS4, NFIL3, CRNN, GEM, LRRC17, AQP4, PDE1C, NDST4, GATA4, ACTN2, PLG, RBFOX3, C11orf96, SLC30A10, TRPC1, TCERG1L, UNC13C, DPF3, FGG, UBQLNL, WNK4, DOCK10, NR4A3, SLC5A9, MTTP, ZNF331, PDZRN3, SERPINA10, DES, RAB9B, SERPINA7, PMP2, CLDN18, DPT, CELA3A, TVP23A, JAM2, PLEKHH2, PPP1R12B, C7, COL4A3, DEFA5, FEV, NKAPL, TNXB, ZNF540, YPEL4, ANGPT4, PID1, NRXN1, ABCA8

Column: DataSheet_1.xls-TableS7_24_ANOVA_grade-Gene_symbol
Caption: 88 samples of normal ovaries from GTEx were downloaded from the UCSC Xena portal (**Table S1**)  Click here for additional data file
Genes (23): ZCCHC18, ZNF540, JAM2, LRRC17, UBQLNL, IZUMO4, SLC5A9, PDZRN3, SERPINA7, DPT, COL4A3, SSX1, ACSM3, ABCA8, BTG2, GEM, AQP4, HLF, PPP1R12B, YPEL4, PID1, PDGFD, KLF9

Column: DataSheet_1.xls-TableS9_BTG2_mut_relations-Correlated_Gene
Caption: 88 samples of normal ovaries from GTEx were downloaded from the UCSC Xena portal (**Table S1**)  Click here for additional data file
Genes (356): BUB1B, DEPP1, MRPL13, ATL1, ARID4A, KRTAP5-1, DGCR6L, ACSS1, DNAJC9, ZSWIM6, POLE3, MOBP, HBG2, WARS2, HBA1, REXO4, SOCS3, GJB7, PPP1R3B, NTMT1, DRD2, EDN1, ALDH3A2, SWAP70, SGK1, GP6, SYDE2, FBXW2, ARC, VPS13C, CCDC117, C2CD4B, OR9A4, PTGES2, IL1A, KRTAP5-5, CYP17A1, AKAP6, FAM110C, MYO3B, DUSP8, BAK1, ETV4, KCNJ9, NDC80, GP9, TM4SF19, MMP24, XKR6, MYO15A, TOMM6, TNNT2, BEST4, OIP5, FMO4, EGR1, ZFP36, POU5F1, GPD1L, RHEX, ZFP36L2, FBLN5, RHEBL1, SENP5, PER1, CLEC2L, RAD21, ZMYND8, MRPL14, ARL15, NR4A3, SLC2A12, PLEKHG3, JUN, SUMO1, ENY2, IER2, IDI1, FST, ARRDC3, YIPF6, DUSP1, GPR107, KRTAP10-4, KNSTRN, SFTPD, JUNB, ALAS2, CDC6, CTNNAL1, PERP, FOXN1, AGT, CDC45, DNAH5, DPM2, TMCC3, NSDHL, MYBL2, PLK1, SCD, NR4A2, POF1B, RGMB, AVPI1, IRX2, MMP8, SGK3, PDE10A, CYRIB, NR4A1, OR52W1, PRKN, ZFP36L1, FRY, MAD2L1, CDK1, RANBP1, CCDC122, DCAF12L1, SLC35A2, FABP6, ATP13A4, KIF2C, ORC1, PDCD4, CCN1, NFKBIZ, CDCA5, MIPOL1, UBQLN1, CCNA2, OR2L13, CYB561D2, KIF4A, MTURN, FOS, CXCL2, CCDC146, LAMA2, JUND, DRC4, RASAL1, RASSF10, CAPN13, NCAPG, PRB4, ANK2, PHF24, OSM, ZBTB6, ZNF559, DOLPP1, BAZ2B, KRT86, NUDCD1, DUSP19, PHF19, CAVIN2, WDR76, COL4A4, KRT74, THAP7, NUSAP1, RGS16, TMEM203, MOAP1, PPP1R15B, EGR2, EGR3, HBA2, RGL3, RASSF6, CENPM, CKMT2, MELK, CRACDL, PDE4DIP, DUSP5, ANXA6, ACKR3, ELOVL5, IL6, CDH22, PRKCE, NEIL3, IGSF11, ARPC5L, CCN2, SMPD3, COL4A5, PCLAF, ALPP, FOSB, SRRM4, PPP1R36, CBY2, KLF6, CHN1, UBL4A, RGS2, PTX4, KCNJ12, URM1, HIRA, RHOB, TAMALIN, CAPN9, PPP1R15A, CNGA4, GDF15, WDR45B, MND1, SURF4, PITPNB, SESN1, MSMO1, APH1B, TRIM68, EZH2, MROH7, ZNF678, FAM162B, ATXN7L1, DUSP2, HBB, PSMB7, ADAMDEC1, CEBPD, IQCN, MTR, EPHB3, PTK2, CSRNP1, DNM1, FRMPD1, DBF4, PTGS2, OPRL1, REC8, BTBD8, SPIRE2, ATOSA, MCL1, ACIN1, ALG2, KLF4, PYGL, SIAH3, FHIP1B, SCGB1D2, SVOPL, CKS1B, SIK1, GCC2, USP43, EBP, MCM10, NPAS3, CENPU, ANXA4, DCAF12L2, KLF2, IFT172, TRIB1, PCP2, GSTM3, CDKN3, KIFC1, RAD51, SPC25, MINDY1, KY, CIMAP1C, RP1, DNAH6, ANKK1, ZCCHC13, MBNL2, AGR3, AVPR2, GADD45B, PARVA, RBM18, ZNF608, RAD23B, IL17RE, LHCGR, ARHGEF39, SERPINA7, PNRC1, SLC9C2, ADAMTS8, UACA, ATAD2, SWI5, FETUB, HTR5A, SUV39H1, UST, KRTAP5-9, SLC10A1, ZNF846, TRAPPC12, FAM153A, TAS2R14, ZNF18, GPHA2, RAP2C, TGFBR3, GPM6A, MGAM, RAB14, PPM1H, RECQL4, RASD1, POU5F1B, SYNJ2BP, POP1, COL4A6, RNASET2, ALDH3A1, TOR2A, B4GALT2, ATF3, SMC2, DYNLT4, UBE2C, POLR3GL, DSCC1, PSMD8, EPB41L4A, ARRDC4, UBE2L3, RUMY4, CHRAC1, ANK3, TPPP, LAMB3, ZNF556, BIRC5, MAP3K21, RAD54L, SAMD13, GARIN4, NCAPG2, RESF1, IQCH, PLCL1, MS4A8, SOX6, MAP1LC3C, PSMD5, EGR4, TLR9, ETS2
